Gene lists read by software from the paper's tables and supplementary files (Rummagene). Names were converted to human gene symbols, whatever the organism studied; row order is not kept.

Genes (6): C2 C3 C4A C5 C6 SLC10A4
Column: main.nxml--ID
Caption: patients and presence of intellectual disability as postmortem chromosomal analysis was not available (see **Table 1**)  Participant clinical detailsC1C2C3C4C5C6P1P2P3P4

Paper: PMC6357872
